Source: Rummagene, which extracts columns of genes from supplementary tables. Genes are given as human symbols even where the study used another organism, and not in the table's order.

Genes (163): ABT1, ACAA2, AGTRAP, ALDOA, AREG, ARL6IP1, ARPC1B, ATP5ME, BBLN, BIN1, BIN2, BORCS7, BTG2, C11orf98, CALR, CAMLG, CCL4, CD160, CD320, CD3E, CD69, CD7, CD99, CEMIP2, CHMP4A, CLDND1, CLIC3, CREM, CRIP1, CSNK2B, CSRNP1, CXCR4, DBF4, DBI, DCTN4, DDIT4, DOK2, DTD1, DUSP2, DYNLT1, ECH1, EEF1B2, EEF1G, EGLN2, EIF1, FAM177A1, FHL3, FKBP5, FLNA, FOSL2, FTH1, FURIN, FYN, GNG2, GSAP, GTF3A, GUK1, GYPC, GZMB, GZMH, GZMM, H3-3B, H4C3, HEXA, HLA-DQB1, HMGA1, HSH2D, IER2, IFITM2, IFNGR1, IL2RG, INO80E, IRF1, ISCA1, ISG20, ITGAE, JUNB, KLF10, LDHA, LGALS9C, LITAF, LSM1, MAD1L1, MAFF, MAP3K8, MAPK1IP1L, MGAT4A, MRPL41, MRPL54, MRPS24, MVD, NAA10, NAA60, NACA, NCBP2AS2, NDUFA13, NDUFA6, NFE2L2, NFKBIA, NME2, NR4A2, NSA2, PABPC1, PDE4B, PDE4D, PHF20, PIK3R1, PPDPF, PRRC2A, PSMA1, PTP4A1, PTPRCAP, RAB5C, RABAC1, RBM38, RCC1, REL, RELB, RHOC, RNASEK, RNF125, RUNX3, S1PR5, SARNP, SBDS, SELENOK, SGSM3, SH2D2A, SH3GLB1, SLA2, SLC25A6, SLC2A3, SMAGP, SMIM7, SNAI3, SNRPD1, SNRPN, SPON2, SS18L2, STXBP2, SUMO3, SYTL3, TENT4B, TENT5C, TEX264, TLE1, TMC8, TNFAIP3, TNFRSF18, TRAPPC5, TSC22D4, TTC38, TXK, UBE2J1, UBE2L3, UBE2V1, UQCRFS1, USP20, UXT, VPS37B, XCL2, YES1, ZFP36
Column: 42003_2023_5420_MOESM10_ESM.xlsx-DEGs_in_NK1_seurat-Unnamed_6
Caption: mark genes: early NKs (NK1; NCAM1highFCGR3AlowB3GAT1low), intermediate NKs (NK2, NCAM1highFCGR3AlowB3GAT1low) and late NKs (NK3, NCAM1highFCGR3AlowB3GAT1low)1**7**  Supplementary Data 7

Genes (180): ABT1, AGTRAP, ALDOA, AP2S1, APOBEC3C, AREG, ARL6IP1, ARPC1B, ATP5ME, BBLN, BIN2, BTG2, C11orf98, C19orf53, CAMLG, CCDC69, CCL4, CD160, CD320, CD3E, CD69, CD99, CEMIP2, CIRBP, CIRSR, CLDND1, CLEC2B, COX4I1, COX5A, CRIP1, CSNK2B, CST7, CXCR4, DBI, DCTN1, DDIT4, DDX6, DNAJB1, DNTTIP2, DOK2, DUSP12, DUSP2, DYNLT1, EEF1B2, EEF1G, EIF1, EIF5, FAM177A1, FAM204A, FAU, FHL3, FIS1, FLNA, FOSL2, FOXN3, FTH1, FUNDC2, FYN, FYTTD1, G3BP2, GAPDH, GNG2, GSTP1, GTF3A, GUK1, GYPC, GZMB, GZMH, GZMM, H3-3B, HEXA, HINT1, HMGA1, HNRNPDL, HSH2D, IER2, IFITM2, IFNGR1, IL2RG, INO80E, IRF1, ISCA1, ISG20, JUNB, KLF10, KXD1, LDHA, LGALS9C, LITAF, LSM1, LSM3, LSM7, MAD1L1, MAD2L2, MAFF, MAP3K8, MAPK1IP1L, MGAT4A, MIF4GD, MRPL10, MRPL41, MRPL54, MRPL9, MRPS24, MTERF4, MVD, NAA10, NACA, NCBP2AS2, NDUFA13, NDUFA6, NFE2L2, NFKBIA, NME2, NR4A2, NSA2, PABPC1, PCNP, PHF20, PIK3R1, POP7, PPDPF, PRDX5, PREX1, PRRC2A, PSMA1, PTP4A1, PTPRCAP, PTRHD1, RAB5C, RABAC1, RAN, RBCK1, RELA, RELB, RHOC, RIN3, RNASEK, RUNX3, RWDD1, S1PR5, SBDS, SELENOK, SF3B4, SF3B6, SH2D2A, SLA2, SLC2A3, SMIM10L1, SNRPC, SNRPD1, SNRPD2, SNRPN, SPON2, SRP14, SS18L2, STMN1, STXBP2, SUMF2, SUMO3, SYTL3, TEX264, TMC8, TMEM147, TNFAIP3, TNFRSF18, TNFRSF1B, TOMM5, TSC22D4, TSEN54, TTC38, UBE2J1, UBE2L3, UBE2V1, UQCRFS1, UXT, VPS37B, WBP11, XCL2, ZFP36
Column: 42003_2023_5420_MOESM10_ESM.xlsx-DEGs_in_NK1_muscat-DEGs_in_NK1_between_BD_and_nonBD_groups_using_Muscat
Caption: mark genes: early NKs (NK1; NCAM1highFCGR3AlowB3GAT1low), intermediate NKs (NK2, NCAM1highFCGR3AlowB3GAT1low) and late NKs (NK3, NCAM1highFCGR3AlowB3GAT1low)1**7**  Supplementary Data 7

Genes (110): ABLIM1, AREG, ARL6IP1, ARPC1B, ARPC4, ATP6V1G1, AUTS2, BTG2, C11orf98, CD3E, CD55, CD69, CD7, CEMIP2, COX4I1, CREM, CRIP1, CSNK2B, CXCR4, CYTIP, DDIT4, DDX6, DHRS1, DNAJB1, DNAJB6, DUSP2, DYNLT1, ECH1, EEF1A1, EEF1B2, EEF1D, EEF1G, EEF2, EIF1, FAU, FKBP5, FOSL2, FTH1, FYN, GABARAPL1, GYPC, H1-4, H2AJ, H3-3B, H4C3, HEXA, HSH2D, IER2, IFITM2, IL2RG, IRF1, ISCA1, ISG20, JUNB, MAD1L1, MAP3K8, MAPK1IP1L, METRNL, MGAT4A, MRPL10, MRPL54, MRPS24, MVD, NAA10, NACA, NCBP2AS2, NDUFA13, NDUFS5, NFE2L2, NFKBIA, NME2, NR4A2, NSA2, PABPC1, PDE4D, PFDN5, PHF20, PIK3R1, PRDM1, PRR5, PSMA1, PTPRCAP, RAB5C, RBM38, RBMX, RHOC, RNASEK, RUNX3, SBDS, SELENOK, SH2D2A, SLA2, SLC25A6, SNRPD2, SORL1, STXBP2, SYAP1, SYTL3, TMIGD2, TNFAIP3, TNFRSF18, TPT1, UBE2J1, UBE2V1, UQCRB, VPS37B, XCL2, ZFAND2A, ZFP36, ZFP36L2
Column: 42003_2023_5420_MOESM10_ESM.xlsx-DEGs_in_NK2_seurat-Unnamed_6
Caption: mark genes: early NKs (NK1; NCAM1highFCGR3AlowB3GAT1low), intermediate NKs (NK2, NCAM1highFCGR3AlowB3GAT1low) and late NKs (NK3, NCAM1highFCGR3AlowB3GAT1low)1**7**  Supplementary Data 7

Genes (670): A1BG, AARSD1, ABCC1, ABLIM1, ABT1, ACAA2, ACBD6, ACP5, ACYP2, ADIPOR2, AGPAT4, AKIRIN2, ALDOA, ALG13, ALKBH4, ALKBH5, ALKBH7, AMD1, ANAPC1, ANAPC15, ANXA5, AP3S2, AREG, ARHGAP12, ARHGAP9, ARID5B, ARIH2, ARL4C, ARL6IP1, ARPC1B, ARPC4, ASB7, ATF5, ATF7IP2, ATG14, ATG2A, ATP5MG, ATP5PD, ATP6V0C, ATP6V0E2, ATP6V1G1, ATP8A1, AUTS2, AVPI1, B3GNT7, BABAM2, BAG6, BBLN, BCAS2, BCCIP, BCL2L11, BCL2L13, BCLAF1, BCS1L, BET1L, BEX2, BFAR, BLOC1S5, BNIP1, BORCS7, BTF3, BTG2, BTG3, C11orf98, C15orf61, C18orf32, C19orf53, C8orf76, C9orf78, CAMLG, CASP4, CBLL1, CCDC59, CCNB1IP1, CCNK, CCNT1, CCNY, CD3E, CD44, CD55, CD59, CD69, CD7, CD74, CD99L2, CDADC1, CDC42SE2, CDK16, CDKN2C, CDR2, CDYL, CEBPZ, CEMIP2, CHCHD5, CHLSN, CHMP3, CHMP4A, CHP1, CHPF, CIRBP, CIRSR, CIZ1, CLDND1, CLP1, CLPP, CLPTM1L, CMIP, CNBD2, CNOT1, CNOT10, CNPY3, COG3, COMMD5, COMMD7, COQ10B, COX19, COX4I1, COX5B, COX7A2, COX7C, CPQ, CREM, CRIP1, CRY2, CSNK2B, CSRNP1, CTSD, CWC15, CXCR4, CYP2R1, CYP51A1, DBF4, DCTN4, DDA1, DDIT3, DDIT4, DDX39A, DDX50, DDX6, DEF8, DENND1C, DENND3, DERA, DGCR6L, DGUOK, DHRS1, DHX35, DHX37, DHX40, DHX8, DMXL1, DNAJB1, DNAJB6, DNAJC4, DNTTIP2, DPH1, DPH7, DRAXIN, DTD1, DUS3L, DUSP12, DUSP2, DYNLT1, ECD, ECH1, ECSIT, EDRF1, EEF1A1, EEF1B2, EEF1D, EEF1E1, EEF1G, EEF2, EIF1, EIF1AD, EIF3D, EIF3F, EIF3H, EIF3K, EIF3L, EIF4A1, EIF4H, EIF5A, ELOA, EMC7, EMD, EMG1, EML4, ENC1, EPN1, ERCC3, ERV3-1, ERVK3-1, EXOG, EXOSC6, EXTL3, F2R, FAAP100, FAM133B, FAM177A1, FAU, FBL, FBXL12, FBXO2, FBXO33, FCGR3B, FCHSD1, FEM1B, FEN1, FIBP, FKBP5, FOSL2, FOXN3, FTH1, FTL, FURIN, FXYD5, FXYD7, FYN, G3BP2, GABARAPL1, GADD45A, GADD45B, GALNS, GALNT10, GAPDH, GATA3, GATAD2A, GDE1, GFPT1, GGA3, GNL1, GPR108, GPRIN3, GRPEL1, GTF2B, GTF3A, GUK1, GUSB, GYPC, H1-4, H2AC25, H2AJ, H2AX, H3-3B, HAUS2, HAUS5, HDAC5, HDIP1, HECA, HERPUD1, HEXA, HIF1AN, HIGD1A, HIGD2A, HINT1, HINT2, HIP1R, HLA-DQA1, HLA-DQB1, HMGA1, HMGB2, HMGN1, HMGXB3, HMGXB4, HNRNPA1, HNRNPDL, HSH2D, HSPA9, IER2, IFI27L1, IFITM1, IFITM2, IGFLR1, IL18, IL2RG, IL4R, IL6ST, ING2, INO80E, INPP5K, INTS1, IRF1, IRF2BP2, IRS2, ISCA1, ISCU, ISG20, ISY1, ITPK1, ITPRIP, JAKMIP1, JMJD6, JOSD1, JOSD2, JUNB, KANSL3, KARS1, KAT7, KBTBD2, KBTBD4, KIAA1143, KIR2DL4, KLF10, KLHDC7B, KPNA5, KXD1, LATS2, LDHA, LENG1, LEPROTL1, LIME1, LIMK1, LITAF, LLPH, LSM7, LYRM1, MAD1L1, MAF1, MAFF, MAP3K11, MAP3K8, MAP4K1, MAPK1IP1L, MCFD2, MCM6, MECP2, MED10, MED12, MED6, MEF2D, METRNL, MGAT4A, MKNK2, MLLT3, MOAP1, MPST, MRPL10, MRPL30, MRPL37, MRPL41, MRPL54, MRPL55, MRPS12, MRPS15, MRPS17, MRPS24, MSL2, MTFP1, MTMR12, MTREX, MVD, MXD1, N4BP2L1, NAA10, NAA50, NACA, NADSYN1, NBEAL1, NCBP2AS2, NCOA1, NDUFA1, NDUFA11, NDUFA13, NDUFA7, NDUFA9, NDUFAF2, NDUFAF6, NDUFB11, NDUFB8, NDUFB9, NDUFC2, NDUFS5, NFATC1, NFE2L2, NFIL3, NFKBIA, NFKBIL1, NFKBIZ, NFU1, NHEJ1, NIBAN1, NINJ1, NME2, NOL12, NOP2, NOPCHAP1, NPC2, NR1H2, NR4A2, NSA2, NSMF, NT5C3B, NTAQ1, NXF1, NXT1, OSBPL7, OSER1, P2RY8, PABPC1, PAFAH1B2, PAFAH1B3, PCGF5, PCIF1, PCNT, PDCL3, PDE3B, PDE4A, PDE4B, PDE4D, PDK2, PEDS1, PELI1, PER1, PET117, PFDN1, PFDN5, PHC1, PHF20, PHLDB3, PIEZO1, PIGT, PIK3R1, PIM3, PKD1, PLEKHA2, PLEKHF2, PLEKHM3, PLEKHO1, PLSCR3, PLXND1, PNPLA6, POFUT1, POLR2I, POLR2J, PPDPF, PPP1R16B, PPP6R1, PRAF2, PRDM1, PRDX6, PRMT2IP, PRP4K, PRR5, PSMA1, PSMA2, PSMC1, PSMD7, PTMS, PTP4A1, PTPN1, PTPN2, PTPRCAP, PTPRJ, PTS, QTMAN, R3HCC1, RAB5C, RABAC1, RABIF, RABL2B, RACK1, RAPGEF1, RASSF5, RBM38, RBM8A, RBMX, RCC1, RECK, RELB, RELL1, RGS2, RHNO1, RHOC, RICTOR, RITA1, RNASEK, RNF166, RNPEPL1, RPF1, RPUSD2, RSAD1, RUNX3, RWDD1, SAMSN1, SARAF, SARNP, SBDS, SCAF4, SCAND1, SCAP, SCAPER, SCNM1, SDE2, SDHAF2, SEC24B, SELENOK, SERTAD1, SERTAD2, SERTAD3, SF3A2, SF3B4, SF3B5, SF3B6, SFI1, SFXN1, SGPL1, SGSM3, SH2D2A, SHISA5, SIK3, SIVA1, SLA2, SLC22A5, SLC25A6, SLC2A8, SLC35B1, SLC39A3, SLC39A4, SMDT1, SMIM10L1, SMIM12, SMIM26, SMYD3, SNAI3, SNAP47, SNRPA1, SNRPC, SNRPD2, SNRPF, SNRPN, SORL1, SPATA20, SPTY2D1, SQOR, SREBF2, SRP14, SRP19, SRRT, SRSF7, ST3GAL4, ST6GALNAC6, STEEP1, STK17B, STK24, STRAP, STXBP2, SUPT5H, SUPV3L1, SURF2, SURF4, SUSD6, SVIP, SYAP1, SYS1, SYTL3, TAPBP, TBC1D5, TBCC, TCAF2, TEN1, TENT4B, TENT5C, THUMPD2, TIMM22, TIMM44, TIPARP, TKT, TMCC3, TMEM147, TMEM167B, TMEM219, TMEM243, TMEM42, TNFAIP3, TNFRSF18, TNFRSF4, TNFSF12, TNK2, TOMM22, TOMM7, TPT1, TRA2A, TRAF6, TRAPPC5, TRAPPC9, TRMT2B, TSEN54, TSPO, TSPYL2, TTC17, TUBA4A, TUT4, TXNDC11, U2AF1, U2AF1L4, UBA52, UBAP1, UBE2J1, UBE2L3, UBE2V1, UBXN6, UFD1, UGGT1, UNK, UNKL, UPP1, UQCC4, UQCRB, UQCRFS1, UQCRH, UQCRQ, UROS, USP36, USP38, USPL1, UXT, VIPR2, VIRMA, VPS33A, VPS37B, VTI1B, WAS, WBP1, WBP11, WDR43, WDR45B, WIPF1, XKR8, XPNPEP3, XPO6, XTBD1, YES1, YKT6, YPEL5, ZBED4, ZBP1, ZBTB1, ZBTB16, ZC3H12A, ZDHHC18, ZDHHC3, ZFAND2A, ZFP36, ZFP36L2, ZNF101, ZNF136, ZNF138, ZNF250, ZNF26, ZNF267, ZNF277, ZNF331, ZNF335, ZNF350, ZNF354A, ZNF394, ZNF408, ZNF43, ZNF564, ZNF581, ZNF669, ZNF675, ZNF687, ZNF7, ZNF778, ZNF791, ZNF841, ZNF92, ZNHIT3
Column: 42003_2023_5420_MOESM10_ESM.xlsx-DEGs_in_NK2_muscat-DEGs_in_NK2_between_BD_and_nonBD_groups_using_Muscat
Caption: mark genes: early NKs (NK1; NCAM1highFCGR3AlowB3GAT1low), intermediate NKs (NK2, NCAM1highFCGR3AlowB3GAT1low) and late NKs (NK3, NCAM1highFCGR3AlowB3GAT1low)1**7**  Supplementary Data 7

Genes (104): AKNA, ALDOA, ARHGAP9, ARID5B, ARL6IP1, ARPC1B, ARPC4, AUTS2, BORCS7, BTG2, C11orf98, CCL3, CD160, CD55, CD69, CD7, CD74, CD8A, CEMIP2, CHMP4A, CMC1, CREM, CRIP1, CSNK2B, CXCR4, DDIT4, DNAJB1, DUSP2, DYNLT1, ECH1, EEF1A1, EEF1B2, EEF1G, EIF1, EIF3G, EIF5A, FAU, FKBP5, FOSL2, FTH1, FYN, GADD45B, GUK1, GYPC, H1-4, H3-3B, H4C3, HEXA, HLA-DQA1, HLA-DQB1, HLA-DRB1, HSH2D, IER2, IFITM2, IL2RG, IRF1, ISG20, JUNB, KIR2DL3, KLRG1, MAP3K8, MRPL10, MRPS24, MTFP1, NAA10, NACA, NCBP2AS2, NDUFA13, NDUFC2, NFKBIA, NME2, NSA2, PABPC1, PDE4D, PIK3R1, PLSCR3, PPDPF, PSMA1, PTPRCAP, RAB5C, RCC1, RHOC, RNASEK, RUNX3, SARNP, SBDS, SH2D1B, SH2D2A, SLA2, SLC25A6, SRSF10, STXBP2, SYNGR1, SYTL3, TIGIT, TMBIM4, TNFAIP3, TPT1, UBE2V1, VPS37B, WIPF1, XCL2, ZFP36, ZFP36L2
Column: 42003_2023_5420_MOESM10_ESM.xlsx-DEGs_in_NK3_seurat-Unnamed_6
Caption: mark genes: early NKs (NK1; NCAM1highFCGR3AlowB3GAT1low), intermediate NKs (NK2, NCAM1highFCGR3AlowB3GAT1low) and late NKs (NK3, NCAM1highFCGR3AlowB3GAT1low)1**7**  Supplementary Data 7

Genes (776): AARSD1, ABCA2, ABCC1, ABHD11, ABT1, ACAA2, ACBD6, ACOX1, ACP5, ACYP2, ADIPOR2, ADISSP, AGBL5, AGK, AGPAT1, AGPAT4, AKNA, ALDOA, ALG13, ALKBH4, ALMS1, ANAPC2, ANKRD37, AP1G2, APTX, ARB2A, AREG, ARHGAP9, ARID3B, ARID5B, ARIH2, ARL2, ARL4D, ARL6IP1, ARPC1B, ARPC4, ARRB2, ATE1, ATG14, ATG2A, ATP5ME, ATP5MG, ATP5PO, ATP6V0E2, ATP6V1G1, AUP1, AURKAIP1, AUTS2, AVPI1, B3GNT7, BABAM2, BAD, BAG6, BBLN, BCAS2, BCCIP, BCKDHA, BET1L, BFAR, BIN2, BLOC1S5, BNIP1, BORCS7, BRD3OS, BSCL2, BTF3, BTG2, BTG3, C11orf98, C15orf61, C18orf32, C19orf53, C1QBP, C9orf78, CAPN15, CARHSP1, CASP4, CASTOR1, CBLL1, CBX4, CCDC12, CCDC18, CCDC25, CCDC57, CCDC59, CCDC86, CCL5, CCNG1, CCNT1, CD248, CD55, CD59, CD69, CD7, CD74, CD83, CD8A, CD99L2, CDADC1, CDK11B, CDK7, CEBPZ, CEMIP2, CENPK, CERS4, CFAP410, CHCHD3, CHCHD5, CHLSN, CHMP3, CHMP4A, CHPF, CHPF2, CINP, CIRBP, CIRSR, CIZ1, CLDND1, CLN8, CLP1, CLPP, CNBD2, CNOT1, CNPY3, CNPY4, COG3, COIL, COMMD7, COMMD9, COQ10B, COX14, COX19, COX4I1, COX5A, COX5B, COX7A2, CPQ, CPSF6, CRCP, CREM, CRIP1, CRYBG1, CSKMT, CSNK2B, CSRNP1, CTBP1, CTPS1, CWC15, CXCR4, CYTH3, DAP, DBF4, DBN1, DCP1A, DCTN1, DCTN4, DDA1, DDIT4, DDX19B, DDX27, DDX28, DDX39A, DDX47, DDX49, DDX50, DDX6, DEF8, DENND1C, DGCR6L, DGUOK, DHRS1, DHRS12, DHX40, DLD, DNAJB1, DNAJB6, DNAJC4, DNAJC9, DNTTIP2, DOCK9, DPH1, DRAXIN, DRG1, DTD1, DUS3L, DUSP12, DUSP2, DUSP5, DYM, DYNLT1, DYNLT2B, ECD, ECH1, ECSIT, EDRF1, EEF1A1, EEF1AKMT2, EEF1B2, EEF1D, EEF1E1, EEF1G, EEF2, EIF1, EIF3D, EIF3F, EIF3G, EIF3H, EIF3I, EIF3K, EIF3L, EIF4A1, EIF4H, EIF5A, ELOB, EMC4, EMD, EMG1, ENC1, ENSA, ENTPD5, ERGIC1, ERV3-1, ETF1, ETFB, EXD3, EXOC7, EXOG, EXOSC7, F8, FAAP100, FAM174C, FAM53B, FARS2, FASTKD5, FAU, FBL, FBXL15, FBXO28, FBXO32, FBXO33, FBXO34, FCGR3B, FECH, FEM1B, FKBP5, FOCAD, FOSL2, FOXK2, FRS2, FTH1, FTL, FXYD5, FYN, GADD45A, GADD45B, GALNT11, GAPDH, GATAD2A, GCSH, GFER, GFPT1, GNAO1, GOLGA3, GORASP2, GPI, GRPEL1, GTF2B, GTF2H4, GTF3A, GTPBP1, GTSF1, GUK1, GUSB, GYPC, GYS1, H1-4, H2AC25, H2AJ, H2AX, H3-3B, HAUS2, HDIP1, HERPUD1, HEXA, HEXD, HIGD1A, HIGD2A, HINT1, HIP1R, HLA-DMA, HLA-DQA1, HLA-DQB1, HMGA1, HMGB2, HMGN1, HNRNPDL, HSF1, HSH2D, HSPA9, IER2, IFI27L1, IFI27L2, IFITM1, IFITM2, IFRD2, IGFLR1, IKZF5, IL15RA, IL21R, IL2RG, IL4R, IMPDH1, ING2, INO80E, INPPL1, IRF1, IRF4, IRS2, ISCA1, ISG20, ISY1, ITGB1BP1, ITPK1, ITPRIP, JAKMIP1, JOSD1, JOSD2, JUNB, KARS1, KAT7, KBTBD2, KBTBD4, KCTD20, KIAA1143, KIR2DL3, KIR2DL4, KLF10, KLHDC7B, KLHL27, KLRC4, KPNA2, KPNA5, KXD1, LATS2, LDHA, LENG1, LGALS9, LIPT2, LLPH, LRPAP1, LRRC27, LSM7, LYRM1, MAD1L1, MAD2L2, MAF1, MAFF, MAGED1, MAN2A2, MAN2B1, MAP1LC3A, MAP3K8, MAP4K1, MAPK1IP1L, MAPKAPK2, MCCC1, MCFD2, MCRIP2, MDH2, MECP2, MED10, MED25, MED6, MEF2D, METAP2, METRNL, MEX3C, MGAT4A, MICOS10, MKNK2, MLF2, MLH1, MLLT1, MLST8, MNAT1, MOAP1, MOB4, MPP1, MRM3, MRPL10, MRPL11, MRPL12, MRPL30, MRPL33, MRPL38, MRPL41, MRPL43, MRPL54, MRPL55, MRPS12, MRPS15, MRPS24, MRPS30, MRTO4, MSANTD3, MTF1, MTFP1, MTMR12, MTMR3, MTREX, MVD, MYCBP, N4BP2L1, NAA10, NAA60, NACA, NADSYN1, NAIF1, NAP1L5, NBEAL1, NCAPH2, NCBP2AS2, NDUFA1, NDUFA11, NDUFA13, NDUFA6, NDUFA7, NDUFA9, NDUFAF6, NDUFAF8, NDUFB8, NDUFB9, NDUFC2, NDUFS5, NFATC1, NFE2L2, NFIL3, NFKB1, NFKBIA, NFKBIB, NFU1, NINJ1, NINJ2, NISCH, NME1, NME2, NMT1, NOC4L, NOL12, NOMO1, NPDC1, NR4A2, NSA2, NT5C3B, NUDT15, NXF1, OGDH, OSER1, OSGIN2, OTULINL, OVCA2, OXCT1, P2RY8, PABPC1, PAFAH1B2, PARL, PARP3, PARVB, PCGF5, PCIF1, PDCL3, PDE4A, PDE4B, PDE4D, PDLIM1, PEDS1, PELI1, PEMT, PER1, PET117, PEX10, PEX39, PFDN1, PFDN5, PFKFB3, PGAP2, PGGHG, PHB2, PHF20, PIGT, PIGW, PIK3R1, PILRB, PIM3, PJA1, PLCH2, PLEKHA2, PLEKHF2, PLEKHM2, PLSCR3, PNPLA6, POFUT3, POLDIP2, POLR1D, POLR2J, POMP, POP7, PPDPF, PPM1N, PPP1R16A, PPP1R16B, PPP1R9B, PPP6R2, PRDM1, PRKACA, PRKRA, PRMT2IP, PRP4K, PRR14, PRR5, PRXL2B, PSEN2, PSMA1, PSMA2, PSMB6, PSMC1, PSMD9, PSTK, PTP4A1, PTPMT1, PTPN2, PTPRCAP, PTRHD1, PTS, R3HCC1, RAB11FIP4, RAB5C, RABAC1, RABGGTA, RABL2B, RACK1, RAD9A, RAPGEF1, RASSF5, RBCK1, RBFA, RBM38, RBM7, RBM8A, RBMX, RBSN, RC3H2, RCC1, RCSD1, RECK, RELA, RELB, RELL1, RFXANK, RGS2, RHNO1, RHOC, RIN3, RNASEK, RNF114, RNF135, RNF166, RNF40, RNF7, RPF1, RPP14, RPP21, RPUSD2, RRS1, RSAD1, RUNX3, RWDD1, SAP18, SARAF, SARNP, SBDS, SCAND1, SCNM1, SCRN2, SDE2, SDF4, SDHAF2, SEC14L1, SEC22A, SELENOK, SERTAD1, SERTAD2, SERTAD3, SF3A2, SF3B2, SF3B4, SGF29, SGSM3, SH2D2A, SHISA5, SHKBP1, SIVA1, SKIL, SLA2, SLC25A23, SLC25A25, SLC25A39, SLC25A5, SLC25A6, SLC35A1, SLC37A3, SLC7A5, SLC9B2, SMDT1, SMIM10L1, SMPD4, SMS, SMYD2, SNAP47, SNRPC, SNRPD2, SNRPN, SOCS3, SOD1, SPECC1L, SPNS3, SPRTN, SQOR, SRGAP2, SRGAP2C, SRP14, SRP19, SRRT, SRSF7, ST13, ST6GALNAC6, STK17B, STK24, STRAP, STXBP2, STYXL1, SULT1A1, SUPT5H, SUPV3L1, SURF4, SUV39H1, SVIP, SYAP1, SYNGR2, SYS1, SYTL3, SZRD1, TADA2B, TAPBP, TARDBP, TAX1BP3, TBC1D13, TBC1D17, TBC1D22B, TBC1D5, TBCC, TBKBP1, TCAF2, TDG, TEN1, TENT4B, TENT5C, TET3, THAP4, TMBIM4, TMEM192, TMEM219, TMEM242, TMEM42, TNFAIP3, TNFRSF18, TNFSF12, TNK2, TOE1, TOM1, TOMM22, TOP6BL, TPD52, TPT1, TRA2B, TRAPPC5, TRAPPC6A, TRIAP1, TRMT1, TRMT2B, TSFM, TSPYL2, TUBB2A, TUBB4A, TUBGCP6, TXK, TXN2, U2AF1, U2AF1L4, UBE2F, UBE2J1, UBE2L3, UBE2L6, UBE2V1, UBE2W, UBIAD1, UBR7, UBXN1, UBXN2B, UFD1, UQCC4, UQCRB, UQCRFS1, URM1, USF2, USP36, USPL1, UTP4, VCF2, VIPR2, VIRMA, VPS33A, VPS37B, VPS9D1, VTI1B, WAS, WASHC2A, WASHC2C, WBP1, WDR43, WIPF1, WWC3, XCL2, XTBD1, YES1, YJU2, YPEL5, ZBP1, ZBTB1, ZC3H12A, ZC3H7B, ZDHHC18, ZFAND2A, ZFP36, ZFP36L2, ZFP91, ZNF101, ZNF107, ZNF138, ZNF14, ZNF23, ZNF250, ZNF296, ZNF317, ZNF331, ZNF350, ZNF394, ZNF408, ZNF410, ZNF431, ZNF487, ZNF507, ZNF511, ZNF548, ZNF564, ZNF580, ZNF581, ZNF678, ZNF687, ZNF77, ZNF778, ZNF821, ZNF841, ZNF880, ZNF92, ZNRD2
Column: 42003_2023_5420_MOESM10_ESM.xlsx-DEGs_in_NK3_muscat-DEGs_in_NK3_between_BD_and_nonBD_groups_using_Muscat
Caption: mark genes: early NKs (NK1; NCAM1highFCGR3AlowB3GAT1low), intermediate NKs (NK2, NCAM1highFCGR3AlowB3GAT1low) and late NKs (NK3, NCAM1highFCGR3AlowB3GAT1low)1**7**  Supplementary Data 7

Genes (101): ALDOA, ARHGDIA, ARL6IP1, ARPC1B, ARRDC2, ATP6V0C, BTG2, CALR, CCDC59, CD69, CD83, CIRBP, CRIP1, CSNK2B, CSRNP1, CXCR4, CXCR5, DNAJB9, DUSP1, EEF1A1, EEF1B2, EEF1G, EEF2, EIF1, EIF1B, EIF3G, EIF5, EIF5A, EVI2B, FTH1, FTL, FXYD5, GADD45B, H3-3B, HERPUD1, HIF1A, HLA-DPB1, HLA-DQB1, HLA-DRB1, HSPA5, IER2, IFITM1, IFITM2, IFT57, IL10RA, IL2RG, IRF1, JUNB, LAPTM5, LY9, MAPK1IP1L, MED10, MRPL54, MRPS24, MYC, NAA10, NACA, NCBP2AS2, NDUFA13, NFKBIA, NFKBID, NFKBIZ, NME2, NUAK2, OSER1, PCIF1, PDE4B, PELI1, PIM2, PIM3, PMAIP1, PPDPF, PSMD7, PTP4A1, PTPRCAP, RAB5C, RABAC1, RACK1, RBM3, RCC1, RCSD1, RNASEK, SBDS, SCAND1, SF1, SGSM3, SLC25A6, SLC2A3, SMDT1, SQSTM1, SRSF10, STAG3, TAGAP, TAPBP, TENT5C, TMBIM4, TRAPPC5, UBE2V1, YPEL5, ZFP36, ZFP36L2
Column: 42003_2023_5420_MOESM10_ESM.xlsx-DEGs_in_NB_seurat-Unnamed_6
Caption: mark genes: early NKs (NK1; NCAM1highFCGR3AlowB3GAT1low), intermediate NKs (NK2, NCAM1highFCGR3AlowB3GAT1low) and late NKs (NK3, NCAM1highFCGR3AlowB3GAT1low)1**7**  Supplementary Data 7

Genes (586): AARSD1, ABCG1, ABHD14B, ABT1, ACAA2, AEN, AGPAT2, AHCY, AKT2, ALDOA, ALKBH7, AMD1, AMFR, ANAPC15, ANKRD36B, ANKRD39, ANP32B, AP5Z1, APH1A, APOBEC3F, APRT, AREG, ARHGDIA, ARID5A, ARIH2, ARL2, ARL6IP1, ARPC1B, ARPC4, ARRDC2, ASB8, ATP5MC2, ATP6V0C, ATP6V1F, AZIN1, BACH1, BAG6, BBLN, BCAS2, BCCIP, BCKDHA, BET1L, BEX2, BFAR, BLK, BLOC1S5, BNIP2, BORCS7, BRMS1, BSCL2, BTF3, BTG2, BUD23, C11orf98, C15orf40, C18orf32, C22orf39, C8orf76, C9orf78, CALHM6, CALR, CCDC22, CCDC59, CCDC85B, CCDC97, CCNG1, CCNK, CD74, CD83, CDKN1B, CENPX, CEP68, CFAP410, CHCHD5, CHMP3, CHMP4A, CHMP6, CHPF2, CIMAP1B, CIRBP, CLDND1, CLEC2B, CLMB, CLN8, CNOT1, CNPY3, COIL, COMMD3, COMMD6, COMT, COX19, COX4I1, COX7A2, COX8A, CPSF6, CRIP1, CSNK2B, CSRNP1, CSRP1, CTSH, CUTA, CWC15, CXCR4, CXCR5, CYB5R3, CYP2R1, CYTIP, DCP1A, DCTN4, DDIT3, DDX21, DDX27, DDX28, DDX39A, DDX50, DDX54, DDX6, DEDD, DENND1C, DHX37, DNAJB12, DNAJB9, DNAJC11, DNAJC30, DNAJC4, DNPH1, DNTTIP2, DTD1, DUS3L, DUSP2, DVL2, ECD, EDRF1, EEF1A1, EEF1B2, EEF1D, EEF1E1, EEF1G, EEF2, EEIG1, EGLN2, EID1, EIF1, EIF1B, EIF2A, EIF2D, EIF3D, EIF3G, EIF3H, EIF3I, EIF3K, EIF3L, EIF4A1, EIF4EBP1, EIF4H, EIF5, EIF5A, ELK1, EMC4, EMD, EMG1, ERGIC1, ERV3-1, ETFB, EXD3, EXOG, FAAP100, FABP5, FAM111B, FAM135A, FAM91A1, FARS2, FAU, FBXL12, FCGRT, FLNA, FPGS, FTH1, FTL, FXYD5, G2E3, G3BP2, G6PD, GABARAP, GADD45B, GAMT, GAPDH, GET4, GGT7, GMFB, GNPTG, GPR108, GPX4, GRINA, GRN, GSDMD, GTF2B, GUK1, GYPC, H2AJ, H2AX, H3-3B, HBP1, HERPUD1, HEXA, HEXD, HIF1A, HIGD2A, HINT1, HINT2, HIP1R, HLA-DPB1, HMGA1, HMGB2, HNRNPA0, HNRNPDL, HSF1, HSPA5, IER2, IFITM1, IFITM2, IFT57, IGBP1, IGFLR1, IL10RA, IL2RG, ILF2, ILKAP, INF2, INO80E, INTS10, INTS12, IRF1, IRF2BP2, IRS2, ISCA1, ISY1, JOSD2, JUNB, KARS1, KAT7, KBTBD2, KBTBD4, KCNAB2, KCTD20, KDM5B, KIAA1143, KLF7, KXD1, LAPTM5, LDLRAP1, LGALS9, LLPH, LSM3, LSM7, LY6E, LY9, MAN2B1, MAN2B2, MAP3K8, MAPK1IP1L, MCRIP2, MDH2, MED10, MED6, MEF2D, METTL26, MICB, MIF4GD, MIIP, MIS12, MLST8, MOAP1, MPC1, MPG, MPI, MRFAP1, MRPL11, MRPL21, MRPL38, MRPL40, MRPL44, MRPL54, MRPS18A, MRPS22, MRPS24, MRPS7, MRTO4, MTERF4, MUTYH, MYC, N4BP2L1, NAA10, NACA, NAGPA, NBEAL1, NCBP2AS2, NDUFA13, NDUFA7, NDUFA9, NDUFB11, NDUFB4, NDUFB8, NDUFB9, NDUFC2, NDUFS4, NECAP1, NEIL2, NFKBIA, NFKBID, NFKBIZ, NHP2, NME2, NME4, NOL12, NOL7, NOP2, NOP58, NPC2, NPM1, NR1H2, NR4A2, NRROS, NSA2, NT5C3B, NUAK2, NUDT1, OSER1, P2RX1, PABPC1, PAFAH1B3, PARP6, PCGF5, PCIF1, PDE4B, PDK2, PEBP1, PEDS1, PELI1, PEMT, PES1, PET100, PET117, PEX10, PFDN1, PFDN4, PFDN5, PFKP, PHF20, PHF7, PHKG2, PIGB, PILRB, PIM1, PIM2, PIM3, PIN1, PLSCR3, PMAIP1, PNO1, POLR1C, POLR3H, POMC, PPDPF, PPIF, PPP6R2, PRDX6, PRNP, PRPSAP1, PRR13, PRR7, PSD4, PSMA1, PSMA2, PSMC1, PSMD7, PSME2, PTGER4, PTP4A1, PTPRCAP, PTRHD1, PTS, PWP1, PYCR2, QSOX2, RAB31, RAB5C, RABAC1, RABL2B, RACK1, RAMAC, RASSF1, RBCK1, RBFA, RBM3, RBM38, RBM4, RBM7, RBM8A, RBMX, RCC1, RCSD1, RECK, RELB, RENBP, RFXANK, RGS10, RGS2, RHBDD2, RHNO1, RHOG, RHOH, RIC3, RIN3, RLIM, RNASEK, RNF10, RNF114, RNF138, RNF145, RNF26, RNF44, RO60, RPP21, RPUSD2, RUBCNL, RWDD1, SAP18, SAT2, SBDS, SCAND1, SCRN2, SDE2, SDHB, SEC11C, SEC24B, SECISBP2, SECISBP2L, SELENOK, SERGEF, SERP1, SF1, SF3A1, SF3A2, SF3B4, SF3B6, SFSWAP, SGF29, SGSM3, SH3YL1, SHFL, SHISA5, SHKBP1, SHLD1, SIVA1, SLC25A39, SLC25A6, SLC2A1, SLC2A3, SLC38A11, SLC75A1, SLC9B2, SMDT1, SMIM26, SNRPB, SNRPD2, SNRPN, SNX12, SOD1, SOD2, SPPL2B, SQSTM1, SREK1IP1, SRP14, SRRT, SRSF10, SSBP4, ST13, STIM1, STXBP2, SVIP, SYF2, TACC3, TAF6, TAF6L, TAF8, TAF9, TAGAP, TAPBP, TARDBP, TAX1BP3, TBC1D17, TBC1D5, TBCC, TBPL1, TEN1, TENT5C, TGIF1, TIMM9, TKT, TMBIM4, TMC6, TMED3, TMEM120A, TMEM175, TMEM192, TMEM219, TMEM263, TNFRSF14, TNIP1, TOMM20, TOMM22, TP53I13, TPT1, TRAF3, TRAF6, TRAPPC5, TRIAP1, TRIM28, TRMO, TRMT1, TRMT10C, TSC2, TSR2, TTC32, TXN2, U2AF1, U2AF1L4, UBA7, UBALD2, UBE2D4, UBE2J2, UBE2V1, UBXN1, UFC1, UFD1, UNK, UQCR11, UQCRB, UQCRFS1, URM1, USE1, USPL1, UXT, VPS28, VPS33A, VPS37B, VPS51, WAS, WASHC2C, WBP1, WBP11, WDFY4, WDR13, WDR45, XPNPEP1, YDJC, YJU2, YPEL5, ZBTB16, ZC3H12A, ZDHHC19, ZDHHC4, ZFAND2A, ZFP36, ZFP36L1, ZFP36L2, ZFP62, ZFTRAF1, ZHX1, ZMAT5, ZNF101, ZNF107, ZNF138, ZNF160, ZNF331, ZNF394, ZNF408, ZNF431, ZNF511, ZNF564, ZNF622, ZNF669, ZNF821, ZNF841, ZNF880
Column: 42003_2023_5420_MOESM10_ESM.xlsx-DEGs_in_NB_muscat-DEGs_in_NB_between_BD_and_nonBD_groups_using_Muscat
Caption: mark genes: early NKs (NK1; NCAM1highFCGR3AlowB3GAT1low), intermediate NKs (NK2, NCAM1highFCGR3AlowB3GAT1low) and late NKs (NK3, NCAM1highFCGR3AlowB3GAT1low)1**7**  Supplementary Data 7

Genes (104): ABHD14B, ARL6IP1, ARPC1B, ARRDC2, ATF7IP2, BACH1, BTG2, CALR, CCDC59, CD69, CD83, CIRBP, CRIP1, CSNK2B, CSRNP1, CXCR4, DDIT4, DUSP1, DUSP2, ECH1, EEF1A1, EEF1B2, EEF1G, EEF2, EIF1, EIF2S3, EIF4A1, EIF5, EIF5A, EMD, EVI2B, FLNA, FTH1, FTL, G3BP2, GADD45B, H3-3B, HERPUD1, HIF1A, HLA-DQB1, HNRNPA0, IER2, IFITM1, IFITM2, IL10RA, IL2RG, IRF1, ITM2C, JUN, JUNB, JUND, KLF10, KLK1, MAP3K8, MRPL54, MRPS24, MYC, NAA10, NACA, NCBP2AS2, NDUFA13, NFKBIA, NFKBID, NME2, NRROS, NSA2, PCIF1, PDE4B, PELI1, PIM2, PIM3, PLSCR3, PMAIP1, PNN, PSMA1, PTP4A1, PTPRCAP, RAB5C, RBM3, RCC1, RCSD1, RELB, RGS2, RHOB, RHOH, RNASEK, SAT1, SBDS, SCAND1, SF1, SLC25A6, SLC2A3, SPIB, SQSTM1, SRSF10, TENT5C, TMBIM4, TRAF4, TRAPPC5, TSC22D3, UBE2V1, YPEL5, ZFP36, ZFP36L2
Column: 42003_2023_5420_MOESM10_ESM.xlsx-DEGs_in_MB_seurat-Unnamed_6
Caption: mark genes: early NKs (NK1; NCAM1highFCGR3AlowB3GAT1low), intermediate NKs (NK2, NCAM1highFCGR3AlowB3GAT1low) and late NKs (NK3, NCAM1highFCGR3AlowB3GAT1low)1**7**  Supplementary Data 7

Genes (743): A1BG, AARSD1, AATF, ABCG1, ABHD14B, ABT1, ACAA2, ACBD6, ACOT2, ADCK5, ADISSP, ADPGK, AEN, AGBL5, AGPAT1, AHCY, AKT2, ALDOA, ALKBH7, ANAPC15, ANKHD1, ANKRD36B, AP1B1, AP5Z1, APH1A, APRT, AREG, ARF1, ARHGAP4, ARHGDIA, ARL2, ARL6IP1, ARMC5, ARPC1B, ARRDC2, ATF7IP2, ATG14, ATG2A, ATN1, ATP5F1D, ATP5F1E, ATP6V0C, ATP6V0E2, ATXN1L, BACH1, BAD, BAG6, BAZ2A, BBC3, BBLN, BCAS2, BCL10, BCL2L11, BCL2L13, BET1L, BEX2, BFAR, BIN1, BLOC1S5, BLVRA, BNIP1, BNIP2, BORCS7, BRMS1, BTF3, BTG2, BTG3, BUD23, C11orf98, C18orf32, C5orf24, C8orf33, C8orf76, C9orf78, CA11, CACFD1, CALHM6, CALR, CASC3, CBFA2T3, CBX4, CCDC124, CCDC57, CCDC59, CCDC6, CCDC86, CCDC91, CCDC97, CCNB1IP1, CCNT1, CD37, CD55, CD59, CD68, CD69, CD83, CDKN1B, CFL2, CHCHD2, CHCHD3, CHCHD5, CHID1, CHMP3, CHMP4A, CHP1, CIMAP1B, CIRBP, CIRSR, CKAP2, CLCF1, CLDND1, CLEC2B, CLMN, CLN5, CLN8, CLP1, CLPP, CNOT1, CNPY3, COG3, COL4A3, COLGALT1, COMMD3, COMMD6, COMT, COQ10B, COX14, COX4I1, COX7A2, COX8A, CPSF6, CRCP, CREB3L2, CRELD2, CRIP1, CSNK2B, CSRNP1, CTSH, CXCR4, CXCR5, CXXC5, CXorf38, CYB5R3, CYTH2, CZIB, DAZAP2, DBF4, DCP1A, DCTN4, DDA1, DDIT3, DDIT4, DDX19B, DDX21, DDX28, DDX39A, DDX47, DDX6, DENND1C, DERL3, DGCR6L, DHX30, DHX40, DHX9, DMAC2L, DMXL1, DNAJB9, DNAJC11, DNAJC4, DNPH1, DNTTIP2, DPH1, DPP3, DRG1, DRG2, DTD1, DUS3L, DUSP12, DUSP2, DYNLT1, DYNLT2B, EAF1, ECD, ECH1, ECHDC2, ECSIT, EEF1A1, EEF1B2, EEF1D, EEF1E1, EEF1G, EEF2, EGLN2, EGR1, EIF1, EIF1AD, EIF1B, EIF2S3, EIF3D, EIF3F, EIF3G, EIF3H, EIF3I, EIF3K, EIF3L, EIF4A1, EIF4EBP1, EIF4H, EIF5, EIF5A, ELF2, ELK1, EMD, EMG1, ENSA, EPN1, ERGIC1, ERGIC3, ERP29, ERV3-1, ETFDH, ETV6, EWSR1, EXD3, EXOG, FABP5, FAM111B, FAM120C, FAM193A, FARP2, FAU, FBL, FBXL12, FBXO33, FBXO44, FCGRT, FHIP2A, FKBP11, FKBP5, FLNA, FLOT1, FLT3LG, FOXN3, FRS2, FTH1, FTL, FXR1, FXYD5, FYTTD1, G3BP2, GAB2, GADD45B, GAPDH, GFM1, GGA3, GLYCTK, GMPPA, GNA12, GNPTG, GOLM2, GPR137, GPR183, GPR25, GRINA, GRK2, GRPEL1, GSTP1, GTF2IRD2B, GTF3A, GUCD1, GUK1, GUSB, GYPC, H2AJ, H3-3B, HADHA, HCFC1R1, HDLBP, HECA, HEMK1, HERPUD1, HEXA, HGS, HIF1A, HIGD1A, HIGD2A, HINT1, HIP1R, HMGA1, HNRNPA0, HNRNPA1, HNRNPDL, HNRNPH3, HNRNPM, HOOK2, HS1BP3, HSF1, HSPA5, IDH2, IDH3B, IER2, IFITM1, IFITM2, IFT57, IGBP1, IGFLR1, IK, IL10RA, IL2RG, ILF2, IMP4, IMPDH1, IRF1, ISCA1, ISY1, ITM2C, ITPK1, JMJD4, JOSD1, JUNB, JUND, KARS1, KBTBD2, KCNAB2, KIAA1143, KLF10, KLF11, KLF9, KLHDC7B, KLK1, KPNA5, KXD1, LAMTOR1, LAMTOR5, LAPTM5, LIPT2, LLPH, LRPAP1, LRPPRC, LSM3, LSM4, LSM7, LTBP4, LY9, MAD1L1, MAD2L2, MAF1, MAN2B1, MAP3K8, MAPK1IP1L, MAPK8IP3, MAPKAPK3, MAST4, MCFD2, MCRIP2, MCUR1, MDH2, MED10, MED9, METAP2, MGMT, MIDN, MIF, MIS12, MKNK2, MLF2, MLLT6, MOAP1, MOB3A, MOB4, MPG, MRPL30, MRPL38, MRPL44, MRPL52, MRPL54, MRPL9, MRPS2, MRPS24, MSL2, MTA1, MTFP1, MTX1, MUL1, MXD1, MYC, MYO15B, MZB1, N4BP3, NAA10, NAA60, NACA, NBEAL1, NCBP2AS2, NCOA1, NDUFA1, NDUFA11, NDUFA13, NDUFA6, NDUFA7, NDUFA9, NDUFAF2, NDUFB11, NDUFB4, NDUFB8, NDUFB9, NDUFC2, NECAP1, NFATC1, NFKBIA, NFKBID, NFKBIZ, NHP2, NINJ1, NME1, NME2, NME4, NMRAL1, NMT1, NOL12, NOL7, NOP2, NOP53, NPM1, NR3C1, NR4A1, NR4A2, NRDE2, NRROS, NSA2, NSRP1, NT5C3B, NUDT1, NUFIP1, OSER1, OXA1L, P2RY8, PABPC1, PAFAH1B2, PAM16, PATL1, PCBD1, PCED1A, PCGF5, PCIF1, PCMTD2, PCNP, PDCD5, PDE4B, PDLIM7, PDPR, PEDS1, PELI1, PEMT, PEPD, PER1, PET117, PEX10, PEX39, PFDN1, PFDN5, PFKM, PHACTR1, PHB2, PHF20, PILRB, PIM1, PIM2, PIM3, PIN1, PKM, PLEKHM2, PLSCR3, PMAIP1, PNKD, PNN, PNPLA6, POLDIP2, POLR1F, POLR2C, POLR2I, POLR2J, POP5, PPARD, PPDPF, PPFIBP2, PPIF, PPP1R16B, PPP6R2, PRDX6, PRKAG2, PRMT2IP, PRNP, PROSER3, PRP4K, PRR14, PSD4, PSMA1, PSMA2, PSMB6, PSMC1, PSMD7, PSMF1, PSMG4, PTAR1, PTMA, PTP4A1, PTPRCAP, PTS, R3HCC1, RAB11B, RAB24, RAB5C, RABAC1, RABL2B, RACK1, RANGRF, RAPGEF1, RASAL3, RBCK1, RBM3, RBM38, RBM7, RBM8A, RBMX, RCC1, RCSD1, RECK, RELA, RELB, RGS2, RHOG, RHOH, RLIM, RNASEK, RNF145, RNF26, RNF7, RSAD1, RSL1D1, RSL24D1, RTL8C, RWDD1, SAAL1, SAMSN1, SAP18, SAT1, SBDS, SCAND1, SDE2, SDHAF2, SEC11C, SEC24B, SECISBP2L, SELENOK, SELENOM, SERP1, SERTAD3, SF1, SF3A2, SGSM3, SGTA, SGTB, SH2B3, SH3BP1, SHISA5, SIDT1, SIVA1, SLC23A2, SLC25A25, SLC25A38, SLC25A6, SLC2A1, SLC2A11, SLC2A3, SLC30A9, SLC35A1, SLC39A3, SLC3A2, SLC5A3, SLC66A2, SLC75A1, SLC9A3, SMAP1, SMDT1, SMIM10L1, SMIM26, SMS, SNRNP200, SNRPD1, SNRPD2, SNRPN, SOCS3, SOD1, SON, SP100, SPAG7, SPIB, SPINT2, SPPL2B, SQOR, SQSTM1, SRP14, SRP19, SRSF10, SSBP4, SSR2, ST13, ST6GALNAC4, STAG3, STAU1, STIM1, STK16, STK17B, STXBP2, SUPV3L1, SURF2, SURF4, SYAP1, SYF2, SZRD1, TAF3, TAGAP, TAMALIN, TAPBP, TARDBP, TATDN1, TAX1BP3, TBC1D25, TBCC, TCAF2, TCIRG1, TENT5C, TGIF1, THAP4, THEM6, THOC7, THUMPD2, TMBIM4, TMC6, TMEM109, TMEM219, TMEM222, TMEM243, TMEM42, TNFRSF10B, TNFRSF14, TNFRSF18, TNIP1, TNK2, TOMM22, TOMM5, TOP1MT, TP53I13, TPD52, TPT1, TRA2B, TRAF3, TRAF4, TRAF7, TRAPPC5, TRIM28, TRIM34, TRMT1, TRMT10C, TSC22D3, TSLIG3B, TSPYL4, TTC17, TXN, TXN2, U2AF1, U2AF1L4, U2AF2, UBAP1, UBE2V1, UBE2W, UBXN1, UBXN6, UFC1, UNC119, UQCC4, UQCRB, UQCRC2, UQCRFS1, URM1, USP12, USP6NL, UTP4, VILL, VMAC, VPS18, VPS33A, VPS37B, VPS51, VTI1B, WAS, WASHC2A, WASL, WBP11, WDR45, XPNPEP3, YDJC, YJU2, YPEL5, ZBP1, ZC3H12A, ZER1, ZFAND2A, ZFP36, ZFP36L1, ZFP36L2, ZFP91, ZFX, ZFYVE27, ZGPAT, ZMYM2, ZNF101, ZNF107, ZNF136, ZNF138, ZNF14, ZNF326, ZNF331, ZNF350, ZNF394, ZNF408, ZNF431, ZNF484, ZNF507, ZNF511, ZNF580, ZNF581, ZNF585A, ZNF593, ZNF680, ZNF714, ZNF814, ZNF821, ZNF841, ZNF85, ZNF880, ZRANB1
Column: 42003_2023_5420_MOESM10_ESM.xlsx-DEGs_in_MB_muscat-DEGs_in_MB_between_BD_and_nonBD_groups_using_Muscat
Caption: mark genes: early NKs (NK1; NCAM1highFCGR3AlowB3GAT1low), intermediate NKs (NK2, NCAM1highFCGR3AlowB3GAT1low) and late NKs (NK3, NCAM1highFCGR3AlowB3GAT1low)1**7**  Supplementary Data 7

Paper: PMC10582193 (part 1 of 5)
